Paper: PMC10362734
Gene lists read by software from the paper's tables and supplementary files (Rummagene). Names were converted to human gene symbols, whatever the organism studied; row order is not kept.

Column: mmc1.pdf-0-Marker; mmc2.pdf-5-Marker
Caption: thoroughly and routinely characterized, showing positive pluripotency markers, tri-lineage differentiation ability, and chromosomal stability (**Figure S1**)  Document S1. Figures S1–S6 and Table S1
Genes (7): RAX VSX2 GAPDH ABCG2 ACTB PAX6 KRT14
